Paper: PMC10170794
Source: Rummagene, which extracts columns of genes from supplementary tables. Genes are given as human symbols even where the study used another organism, and not in the table's order.

Column: 13062_2023_Article_380.nxml--Gene_name
Caption: Primer sequences used in this studyTLR9TRAF6NLRP3caspase-1GSDMDβ-actin
Genes (5): CASP1 GSDMD NLRP3 TLR9 TRAF6
